Paper: PMC10726616
Gene lists read by software from the paper's tables and supplementary files (Rummagene). Names were converted to human gene symbols, whatever the organism studied; row order is not kept.

Column: 12886_2023_Article_3205.nxml--GeneSymbol
Caption: analysis to assess the functional enrichment of these target genes, as shown in Fig. **3**  Differentially m6A-lncRNAs and acted on target genes associated with ferroptosisGPX4TP53TFVDAC2ATG5ACSL6ATG7SLC39A14
Genes (8): SMC6, PIF1, GPX4, ATP6V0D1, PARP2, LMNB2, GPSM1, TRIM13

Column: 12886_2023_Article_3205.nxml--Gene
Genes (8): VDAC2, SLC39A14, TP53, GPX4, ATG7, TF, ACSL6, ATG5
